Source: Rummagene, which extracts columns of genes from supplementary tables. Genes are given as human symbols even where the study used another organism, and not in the table's order.

Genes (6): CCR4, ENTPD1, CD69, CD58, CD38, IL7R
Column: 41467_2022_35111_MOESM2_ESM.pdf-4-No_23; 41467_2022_35111_MOESM2_ESM.pdf-15-No_23
Caption: the other, anonymous, reviewer(s) for their contribution to the peer review of this work. **Peer reviewer reports**  Peer Review File

Genes (5): CD38, CD58, CCR4, CCR7, CD69
Column: 41467_2022_35111_MOESM2_ESM.pdf-4-No_24; 41467_2022_35111_MOESM2_ESM.pdf-15-No_24
Caption: the other, anonymous, reviewer(s) for their contribution to the peer review of this work. **Peer reviewer reports**  Peer Review File

Genes (12): FAS, CCR7, CD58, CXCR3, IL7R, PTPRC, CD14, CD9, CD68, CR2, CCR4, ENTPD1
Column: 41467_2022_35111_MOESM2_ESM.pdf-4-No_25; 41467_2022_35111_MOESM2_ESM.pdf-15-No_25
Caption: the other, anonymous, reviewer(s) for their contribution to the peer review of this work. **Peer reviewer reports**  Peer Review File

Genes (7): TNFRSF8, CD69, CD14, CD38, CCR4, ENTPD1, CD58
Column: 41467_2022_35111_MOESM2_ESM.pdf-4-No_29; 41467_2022_35111_MOESM2_ESM.pdf-15-No_29; 41467_2022_35111_MOESM1_ESM.pdf-5-CD11c_3
Caption: the other, anonymous, reviewer(s) for their contribution to the peer review of this work. **Peer reviewer reports**  Peer Review File

Genes (6): CCR4, CR2, CD58, CCR7, TNFRSF8, ENTPD1
Column: 41467_2022_35111_MOESM2_ESM.pdf-4-No_30; 41467_2022_35111_MOESM2_ESM.pdf-15-No_30
Caption: the other, anonymous, reviewer(s) for their contribution to the peer review of this work. **Peer reviewer reports**  Peer Review File

Paper: PMC9712688
